Gene lists read by software from the paper's tables and supplementary files (Rummagene). Names were converted to human gene symbols, whatever the organism studied; row order is not kept.

Genes (868): ABCA1, ABCG1, ABHD5, ACHE, ADAM22, ADAM32, ADAMTS1, ADAMTS15, ADRA1D, AJUBA, AK4, AKAP4, AKR1C1, AKR1D1, AKR1E2, AKR7A3, ALDH8A1, ALG11, AMOTL2, ANK2, ANKRD1, AP3B2, APC, APOA2, APOLD1, ARG2, ARHGAP11B, ARHGAP22, ARHGAP25, ARHGAP29, ARHGAP30, ARHGEF37, ARID3B, ARL14, ARL8A, ARNT2, ARPIN-AP3S2, ARRDC3, ASAP3, ASIC3, ATF3, ATF7IP, ATOSB, ATP13A5, ATP1B1, ATP6V0D2, AURKA, AVPI1, AZIN2, B3GAT2, B3GNT7, B3GNT8, BAIAP3, BARX2, BBC3, BCL2L10, BCL2L2, BCL3, BCO2, BHLHE40, BHLHE41, BMAL1, BMP3, BORA, BTBD19, BTBD3, BTG2, BTLA, C10orf95, C11orf96, C1orf162, C1orf74, C20orf204, C2CD4A, C5AR1, C6orf58, C7orf57, CACNG1, CALB1, CAMK1G, CARMIL2, CARNS1, CASKIN1, CCDC144A, CCDC184, CCDC190, CCDC192, CCDC30, CCDC9B, CCL1, CCL2, CCL20, CCL26, CCL3, CCL3L3, CCL5, CCL7, CCN1, CCN3, CCNF, CCR3, CD164L2, CD55, CDC42EP3, CDC42EP4, CDCA2, CDHR1, CDHR4, CDKN1C, CEMIP, CENPA, CERS1, CFAP184, CFAP210, CFAP69, CFAP92, CGA, CGB5, CHN2, CHST5, CIMAP1B, CIMAP1C, CKAP2L, CKLF-CMTM1, CLCA4, CLCF1, CLDN16, CLDN3, CLDND2, CNIH2, CNTD1, COL15A1, COL3A1, COLEC10, CORO6, COX6B2, CPEB2, CREB5, CRYAB, CSAG2, CSF3, CSRNP1, CTXN3, CTXND1, CUBN, CXCL1, CXCL2, CXCL3, CXCL5, CXCL8, DACT1, DAPK2, DCP1B, DCST1, DDIT3, DDIT4L, DDR2, DENND2C, DEPP1, DHDH, DHRS9, DIO2, DKK1, DLEC1, DLL4, DNAAF8, DNAJB5, DNAJB9, DNM3, DORIP1, DQX1, DRD4, DSEL, DTX4, DUSP1, DUSP10, DUSP16, DUSP8, DYNLT4, DYRK3, EDAR, EDN1, EFCAB12, EFCAB5, EFNB3, EGFL8, EGLN3, EGR1, EGR2, EGR3, ELF3, ELMOD1, EMILIN1, EMP1, EN1, ENO2, ENTPD1, EPO, ERBB4, EREG, ERMN, ESR2, ETFBKMT, ETS2, EVA1B, EVA1C, EXOG, EXPH5, F10, F3, FAM107B, FAM110A, FAM131B, FAM131C, FAM13B, FAM153A, FAM167B, FAM181B, FAM229A, FAM43B, FBXO36, FBXO39, FBXO6, FCGR1A, FGD3, FGF17, FGF19, FGF22, FGF9, FGFBP1, FGL1, FIGN, FIGNL1, FILIP1L, FJX1, FLG, FLRT2, FOS, FOSB, FOXA1, FOXB1, FOXD4, FOXE1, FOXF1, FOXF2, FOXI1, FOXJ1, FOXO6, FRMD3, FRMD4B, FSIP2, FXYD2, FZD2, G2E3, GAB1, GABRE, GAREM1, GARIN4, GAS1, GAS2L2, GAS2L3, GAS7, GCNA, GDF15, GDPD1, GEM, GFI1, GFPT2, GIMAP2, GIMAP8, GJA1, GJC2, GK, GLS, GLS2, GLYATL2, GNG4, GPAM, GPD2, GPR150, GPR37, GPR68, GPR75, GPRASP2, GPX8, GRAMD1B, GRAMD2B, GRB7, GREM1, GRHL3, GRK4, GSTT2, GTSE1, GZMB, H1-4, H2AC13, H2AC8, H2BC18, H2BC8, H3C4, H3C7, H4C16, H4C5, HAS2, HBEGF, HCAR1, HCAR2, HCAR3, HEATR4, HES2, HES7, HJURP, HNF4A, HOXD4, HPCAL4, HRG, HRH1, HS3ST1, HSD11B2, HSH2D, HSPA6, HSPB8, HSPB9, HTR6, ID2, ID4, IER3, IFFO1, IFIT2, IFNL1, IGFBP3, IGFL2, IGFL4, IGFN1, IGSF9B, IL11, IL13RA2, IL16, IL1RN, IL24, IL33R, IL36G, IL38, IL4I1, IL6, IL6R, ING1, INHA, INKA2, INSYN1, IQCN, IRF4, IRF6, ISM1, ITGB1BP2, ITPRIP, JAK3, JCAD, JUND, KAZALD1, KCNAB3, KCNB1, KCNB2, KCNIP3, KCNJ2, KCNK1, KCNMA1, KCNMB3, KCNT1, KDM7A, KIAA1755, KIF18B, KIF4B, KLF2, KLF4, KLF5, KLHDC7B, KLHL24, KLHL6, KMT5C, KRT16, KRT20, KRT23, KRT33A, KRT33B, KRT83, KRTAP13-2, LAMA1, LASP1NB, LBH, LCA5, LCA5L, LCK, LDLRAD2, LFNG, LGALS2, LGALSL, LHB, LIF, LILRA6, LMCD1, LMTK1, LOC102724428, LOC114841035, LOC122539214, LOC124904411, LRAT, LRRC4, LRRC73, LSMEM1, LTA, LTC4S, LURAP1L, LYLDT1, LYPD3, LZTS1, LZTS3, MAB21L1, MAB21L3, MAF, MAFA, MAFB, MAK, MANSC4, MAP1A, MAP1B, MAP3K12, MAP3K14, MAP3K7CL, MAP3K8, MAPK14, MAPK15, MAPK8IP1, MARCHF3, MARCHF9, MAST4, MATN1, MATN4, MB21D2, MBLAC1, MBNL2, MCOLN3, MEX3B, MFAP2, MFAP3L, MIDEAS, MIEF2, MISO1, MISP3, MLLT3, MMP10, MMP13, MMP23B, MMP3, MN1, MNT, MOV10L1, MPZL2, MRPS27, MRTFB, MSS51, MTERF1, MTSS1, MUC12, MXD1, MYADM, MYH7B, NAA80, NAALADL1, NAALADL2, NAB2, NACAD, NCCRP1, NCF1, NCF2, NDUFC2-KCTD14, NECTIN4, NEDD9, NEIL3, NEU1, NEURL1B, NEURL3, NFAT5, NFATC2, NFKBIA, NFKBID, NFKBIZ, NGF, NHLH1, NHLH2, NHLRC1, NIPA1, NIPAL4, NKD1, NKD2, NKX1-2, NLRP10, NOG, NOTCH4, NPPC, NR2C2, NR2E3, NR4A1, NR4A2, NR4A3, NR6A1, NRL, NRN1L, NRTN, NTN5, NUAK1, NUTM2E, NXPH3, OASL, OR7D2, OSBP2, OVGP1, OVOL1, OXGR1, PAK3, PALMD, PAMR1, PATL2, PAX1, PAX5, PCDH10, PCDH9, PCDHA9, PCDHB6, PCDHGA7, PCDHGB3, PCDHGC5, PCSK1N, PCSK4, PDCD1LG2, PDCL2, PDE10A, PDE4D, PEG10, PELI1, PELI2, PER1, PER2, PGBD5, PGM2L1, PHACTR2, PHLDB1, PHYHD1, PIF1, PIM1, PIM3, PITX3, PIWIL2, PKNOX2, PLA2G10, PLA2G15, PLAC8, PLAUR, PLEKHD1, PLK2, PLK3, PLXNA4, PM20D1, PMP22, PNRC1, POLR1G, POU2F2, POU3F1, PPM1J, PPP1R36, PPP1R3B, PPP1R3C, PPP2R5B, PPTC7, PRICKLE1, PRKAG3, PRKAR2B, PRKCG, PRKCQ, PROC, PROCA1, PROSER1, PRPH, PRR9, PRRT2, PRSS2, PSRC1, PTGES3L, PTGS1, PTGS2, PTHLH, PTPN22, PTPRE, PTPRH, PWWP3B, RAB26, RAB44, RASD1, RASGEF1B, RASSF2, RASSF5, RBBP8NL, RBM11, RBM12B, RBM43, RCAN1, RELN, RERG, RFX1, RFX2, RFX3, RFX8, RGCC, RGL4, RGMA, RGS2, RGS4, RHCG, RHOBTB1, RHOF, RIMBP3, RIMBP3C, RNASEL, RND3, RNF122, RNF180, RNF223, RORA, RORB, RP1, RRAD, RRS1, RSAD2, RTL8B, RUNX2, RUNX3, S1PR4, SACK1D, SAT1, SBK1, SCARA5, SCART1, SCN1B, SCNN1G, SELL, SELPLG, SEMA6A, SEMA7A, SEPTIN1, SEPTIN5, SERPINB13, SERPINB2, SERPINE1, SERTAD4, SGK1, SGO2, SH2D3C, SH3BGR, SHISA2, SHISAL1, SHROOM2, SHROOM4, SIK1, SIPA1L2, SKA3, SLC10A6, SLC16A14, SLC20A1, SLC24A3, SLC25A21, SLC25A29, SLC2A3, SLC2A4, SLC35E4, SLC38A4, SLC44A4, SLC49A3, SLC5A3, SLC5A5, SLC6A12, SLC9C1, SLFN12L, SLITRK6, SMARCD3, SMOX, SNAI3, SNURF, SOCS1, SOCS3, SOST, SOX30, SOX9, SP6, SPACA6, SPANXN5, SPATA12, SPATA31H1, SPATA4, SPDYE18, SPEF1, SPRED3, SPRR1A, SPRR1B, SPRR2A, SPRR2D, SPRR2E, SPRR2F, SPRY1, SSTR1, SSUH2, ST6GALNAC5, STARD13, STAT4, STC1, STK17B, STMN2, STOX1, STX11, STX19, SUCNR1, SYDE1, SYDE2, SYNE1, SYNGR3, SYNPO2L, SYT5, TBC1D3E, TBC1D3L, TBX3, TCIM, TCP11L2, TENT5B, TET1, TEX14, THBD, THBS1, THSD1, TIGD2, TIGD3, TINCR, TIPE1, TLR1, TLR6, TM4SF1, TMC8, TMCC3, TMEM156, TMEM170B, TMEM217, TNF, TNFRSF10D, TNFRSF11B, TNFRSF18, TNFRSF19, TNFRSF21, TNFSF15, TNFSF9, TOB1, TOMM6, TP53INP2, TPPP, TPPP3, TRABD2B, TRAF3, TRAF3IP3, TRAM1L1, TRIM16, TRIM31, TRIM32, TRIM36, TRIM39-RPP21, TRIM46, TRIM52, TRIM9, TRPS1, TRPV3, TSPAN11, TSPAN2, TXK, UGT1A8, VASN, VAV3, VEGFA, VGF, VIM, VSTM5, VWA7, WDR97, WHRN, WNT16, WNT6, WNT8B, WNT9A, XPO4, YPEL5, ZBED8, ZBTB21, ZBTB43, ZDHHC1, ZDHHC11B, ZFHX2, ZFHX4, ZFP36, ZFP36L1, ZFP69B, ZFP82, ZIK1, ZMAT3, ZMYND10, ZNF100, ZNF114, ZNF140, ZNF143, ZNF165, ZNF215, ZNF256, ZNF260, ZNF275, ZNF28, ZNF329, ZNF354C, ZNF383, ZNF391, ZNF416, ZNF417, ZNF419, ZNF43, ZNF430, ZNF439, ZNF462, ZNF467, ZNF485, ZNF487, ZNF488, ZNF501, ZNF506, ZNF525, ZNF530, ZNF547, ZNF549, ZNF559, ZNF566, ZNF567, ZNF587B, ZNF594, ZNF614, ZNF626, ZNF678, ZNF680, ZNF681, ZNF682, ZNF701, ZNF71, ZNF724, ZNF737, ZNF765, ZNF772, ZNF790, ZNF793, ZNF814, ZNF845, ZNF850, ZNF888, ZNF90, ZNF93, ZSWIM6, ZSWIM9, ZYG11A
Column: 41467_2026_77444_MOESM8_ESM.xlsx-Supplementary_Fig_32-Supplementary_Fig_32

Paper: PMC13680505
